Paper: PMC8155054
Gene lists read by software from the paper's tables and supplementary files (Rummagene). Names were converted to human gene symbols, whatever the organism studied; row order is not kept.

Column: 41598_2021_Article_90250.nxml--Gene_name
Caption: a TMT/LC–MS/MS-based proteomic approach to identify intestinal BD-specific markers (Fig. 1). A total of 3,**2**  Candidate protein biomarkers for differential diagnosis between intestinal Behƈet's disease and Crohn's diseaseAPOC1IGHG4PLGAFMARHGAP30ORM2MGAMCROCC2AZGP1ACEAPOHIFI30SLC9A3R1GCCLUALOX5LRRFIP1JPT1IL16C1SASH2LSRSF2SRSF3ITGA5PPP4CAKAP13TRIOBPLMNB1TOR1AIP2ACAP2PLECSMARCC2LRRFIP2NUP205IMPA2DMDEPXALOX15CLC
Genes (38): ACAP2, ACE, AFM, AKAP13, ALOX15, ALOX5, APOC1, APOH, ARHGAP30, ASH2L, AZGP1, C1S, CLC, CLU, CROCC2, DMD, EPX, GC, IFI30, IL16, IMPA2, ITGA5, JPT1, LMNB1, LRRFIP1, LRRFIP2, MGAM, NHERF1, NUP205, ORM2, PLEC, PLG, PPP4C, SMARCC2, SRSF2, SRSF3, TOR1AIP2, TRIOBP
